Source: Rummagene, which extracts columns of genes from supplementary tables. Genes are given as human symbols even where the study used another organism, and not in the table's order.

Genes (5): CA2, CA1, ME1, EFNA5, ME2
Column: 1471-2148-8-183.nxml--Population
Caption: present in more than one strain. Nine microsatellite variant profiles were exposed among the **2**  The strains of Leishmania (L.) major analysed in this studyCA1CA2AF1AF2ME1ME2

Paper: PMC2447845
